Gene lists read by software from the paper's tables and supplementary files (Rummagene). Names were converted to human gene symbols, whatever the organism studied; row order is not kept.

Genes (5): BRDT FBXL7 MICB SPAG5 VARS1
Column: 13148_2025_Article_1988.nxml-Table_3-Unnamed_1

Genes (15): BMP3 BRDT C5orf47 CABP7 CDK14 FAM20C GAD2 GNG4 NPY5R RXRA TBX1 TEX264 TNF TRIM47 VWC2
Column: 13148_2025_Article_1988.nxml-Table_4-Unnamed_1

Genes (20): BUD13 CRHBP DLG4 DLGAP2 EYA4 FGF3 GNAS IGSF9B IL32 IRX2 MEOX2 PIGQ PKIG RBFOX1 SCD SORCS2 SPAG5 TNF VARS1 ZNF417
Column: 13148_2025_Article_1988.nxml-Table_5-Unnamed_1

Genes (21): ATG14 CPT1A CUBN CYP24A1 ERI3 F10 FXYD7 HDAC4 HECW2 LDLR MEF2C NAV2 NTN1 PEA15 PEBP1 PLCG2 PWWP2B SEMA6D SQSTM1 SRL TENM4
Column: 13148_2025_1988_MOESM1_ESM.pdf-4-Gene_Name

Genes (21): ARHGAP21 BTBD7 BTN2A1 CYP24A1 CYP4V2 DLGAP2 DOCK2 HECW2 LIFR NTN1 NXPH1 OR9A2 PDGFA PEBP1 PSME3 SDCCAG8 SFXN5 SPDYA TACC2 TEX264 ZNF846
Column: 13148_2025_1988_MOESM1_ESM.pdf-19-ZNF334

Genes (8): CDC25B DIDO1 FOXD2 GAD2 LY6G5B PALLD PHLDA2 PLCG2
Column: 13148_2025_1988_MOESM1_ESM.pdf-20-Gene_Name

Genes (7): DIPK1C GAD2 HDAC4 ISL1 MKX PALLD PTPRK
Column: 13148_2025_1988_MOESM1_ESM.pdf-21-Gene_Name

Genes (12): ACKR3 CARNS1 CCNF CPT1A DNMT3A MAD1L1 MTHFD1L RAI14 SFXN5 SMAD3 TNF VARS1
Column: 13148_2025_1988_MOESM1_ESM.pdf-29-Gene_Name

Genes (16): ANKS1B CARNS1 CD5L COASY COL26A1 DLG4 FLVCR2 GNG4 IL32 LIMCH1 NOS2 OTX1 PCDH7 RAI14 RUNX2 STMN2
Column: 13148_2025_1988_MOESM1_ESM.pdf-40-Unnamed_0

Paper: PMC12763974
